Paper: PMC4371858
Source: Rummagene, which extracts columns of genes from supplementary tables. Genes are given as human symbols even where the study used another organism, and not in the table's order.

Column: elife02935s005.xlsx-Significantly_recurrent_mutatio-trinuc_mut
Caption: and rRNA genes showed significantly higher recurrent rate than expected from background mutational signature (**Supplementary file 5**)  List of somatic substitution with higher recurrent rate than expected.DOI: http://dx.doi.org/10.7554/eLife.02935.025
Genes (5): FLVCR2 AGT GGCT SFXN1 TSHZ1

Column: elife02935s004.xls-Sheet_1_-_Table_1-gene_name
Caption: no single gene had a higher than expected rate of missense or nonsense mutations (**Supplementary file 4**)  dN/dS for 13 protein-coding genes in mitochondria.DOI: http://dx.doi.org/10.7554/eLife.02935.024
Genes (12): MT-CYB MT-CO1 MT-ND4L MT-ND2 MT-ATP8 MT-ATP6 MT-CO3 MT-CO2 MT-ND3 MT-ND4 MT-ND1 MT-ND5
